Gene lists read by software from the paper's tables and supplementary files (Rummagene). Names were converted to human gene symbols, whatever the organism studied; row order is not kept.

Genes (10): IL7R, CD40LG, SCN2A, IFNGR1, GAA, IL10RA, TCIRG1, STXBP1, SERAC1, KCNQ2
Column: 41525_2020_Article_129.nxml--Causal_gene
Caption: and deceased. The influence on changed management in ten patients is summarized in Table **2**  Changed specific clinical management of ten of 23 genetically diagnosed patientsSERAC1IL10RASTXBP1KCNQ2GAAIL7RSCN2ATCIRG1IFNGR1CD40LG

Paper: PMC7200743
